Paper: PMC12648952 (part 1 of 2)
Source: Rummagene, which extracts columns of genes from supplementary tables. Genes are given as human symbols even where the study used another organism, and not in the table's order.

Column: 12915_2025_2452_MOESM3_ESM.xlsx-Feuil1-Unnamed_1
Genes (82): STAT2, HELZ2, ATF3, EHD4, PHF11, RBCK1, LGALS3BP, NLRC5, IRF2, B2M, DTX3L, OGFR, RSAD2, RIN2, SAA1, MAFB, ZCCHC2, MLKL, IFI35, SERPINE1, MILR1, SPATS2L, LMO2, STAT4, PSMB9, TRAFD1, TLR7, STAT1, CCL19, IRF7, IRF1, MOV10, SDS, GBP2, FPR1, PSMB8, BCL2L14, LGALS9, PARP14, PLIN2, CXCL11, ISG15, PARP12, CSRNP1, PARP9, FFAR2, NCF1, IL1RN, TAP1, RNF19B, IRF9, TNFRSF10A, RNF213, CD38, PYCARD, SAMD9, CD9, USP18, CMPK2, MYD88, ARG2, TDRD7, NCOA7, TAPBP, MX1, RNF114, EPSTI1, ZNFX1, NMI, BCL3, SOCS1, IFNGR1, STEAP1, ADAR, UBA7, TRIM25, TAP2, SPTLC2, NAMPT, APOL1, XAF1, IL4I1

Column: 12915_2025_2452_MOESM4_ESM.xlsx-S4a-Markers_for_Cell_Lineages-Unnamed_11
Genes (1061): PARP10, SND1, CSF3R, AKIRIN1, RPL36A, CRYGB, TPP1, AHNAK, NPTN, TUBA1C, OSTF1, MRPL28, NGEF, CSF2RB, SNRPD1, EFHD2, NSA2, PSMA2, LGALS3, FRK, UROD, BTG3, THBS1, STOM, ID2, NOP2, IL6R, VDAC1, IGSF6, PTPN6, CAPZB, ARL6IP1, CMKLR1, UBC, IQGAP1, KRT8, VKORC1L1, FKBP3, SERBP1, IMP3, RHOA, SNU13, C4BPA, NOP10, SNRPD2, CAP1, TINCR, BID, HSP90B1, GPR183, N4BP1, WDR36, LSM1, ART5, RPS6KA1, LECT2, ZYX, PEPD, FFAR2, INF2, RPL35, NFIA, MACROD1, MYH11, CYB5R3, PHB2, MYG1, UQCRH, RPL27, NLRP12, ANGPTL4, GP1BB, CTSB, GRAP2, BCCIP, DMTN, SLC4A1, RPS3, RPL3, CAT, DIAPH2, ELOB, IL7R, CNP, CD99L2, HCAR2, SNX3, TNFAIP2, RPS16, DYNC1H1, MRTO4, DES, FBL, KLF4, NR4A1, PIM3, PAICS, MCU, HCLS1, LTA4H, NFE2L2, SLC46A2, HEBP2, LIN52, KLHL13, C1S, DDX18, HP1BP3, RPS28, RAP1B, RPSA, LGMN, GSTP1, MATN3, EIF3K, DDX54, UNC93B1, ITGB3, TKT, ZC3H12A, VDAC2, MPO, PPIB, GRWD1, PLK2, RPL35A, GAR1, RGS1, HSP90AA1, ACTN4, GIMAP4, BOK, SQOR, RFESD, SEMA7A, DDX21, LCP1, TXN, S100A1, FRMPD1, NIFK, TASOR2, MGST3, FTH1, MYBBP1A, DDX39A, RPLP1, MYLK, TFRC, GATA2, SPNS1, CSTB, IRF1, GPI, CTSC, RPL10, HCK, HYAL2, PTK2B, OAZ1, RRS1, LRRC32, NUDT1, ALAS1, PRDX6, JUND, CD28, CLEC17A, CTSS, DDIT4, SDHB, HSPD1, PFN2, HPRT1, PPT1, LRP1, TRPV1, TBC1D10A, CALR, CIRBP, SERPINB1, VCL, IL1R2, CFL2, F2R, LCP2, HYKK, RIPK4, PCLAF, BLNK, ATIC, ARL5B, STMN1, CPVL, RARRES2, CD74, CA2, EIF1B, STT3A, CD79B, DYNLL2, ARPC3, LLPH, SYF2, PLPBP, TGM2, RPL27A, PUM3, UBE2D2, RPL7L1, GTPBP4, FAM47B, SEPTIN2, SLC25A34, MACROH2A2, TMEM154, DOCK8, ATP6V1B2, EIF4EBP2, AATF, RPS4X, NECTIN3, GATA3, ZAP70, CD247, SET, BTF3L4, CD9, LIMS3, CCL3, HBZ, PSTPIP2, SPTAN1, MAX, C1QA, TMED10, F13A1, RPL22L1, ATP6AP1, PLCG2, INPP5D, MYO1D, ACTR3, ENOSF1, GCHFR, ADD3, SLC31A2, SUB1, HSD17B6, CYRIA, POLR2E, ABCF2-H2BK1, RPL7A, HNRNPH1, LAP3, ADK, VIM, LYZ, CALM3, CDK4, CANX, PSMB7, SLC29A1, ZCCHC4, ITM2B, PTPN18, SNX1, NAP1L1, NUGGC, ADGRE5, LTB4R, NAGA, CCL3L1, SUSD1, ADAM23, HNRNPA1, PIK3R5, CCR9, ITGA8, ATP5IF1, IER2, APMAP, TEX15, RBMX, PSMG4, SLC35F6, PRDX5, HOPX, ITGB2, LPAR6, GRINA, SPATA6, CD82, ADAM8, VAV3, SAT1, AK1, REEP5, GM2A, TUBA1A, ABT1, NPM3, SPINK2, ANK1, RPS27L, YWHAB, GABARAPL2, PDLIM5, TSR1, CD79A, PPA1, SLC25A22, MOB1A, CYP4F3, MGST1, BATF, CDC42, RPL10A, PLEC, PTPRC, WBP4, MDH1, CORO1C, RMI2, STAT4, KRTCAP2, PLIN2, RGS3, PSME2, TCF12, NT5C2, ATP1A3, SWAP70, SYAP1, EEF1G, CSRP2, ELF1, PRDX1, C1QBP, TRIO, CREG1, CTSH, MR1, RASGRP2, CCL4, FYN, SPTBN1, SCN2B, MSN, IDH2, EIF3G, EIF3B, EEF2, PDPK1, MCM7, RAB1B, MACF1, CEBPB, SARNP, PSMC3, PRXL2A, TMOD4, ATP6V1A, LIMD2, GPR84, NMD3, RPA3, LGALS9, PSMA8, ZFP36L2, SOD2, H1-2, P2RX1, TPM3, MYB, ENDOD1, WDR82, ARF4, MLKL, APBB1IP, TP53INP1, DNASE2, WDR43, ICAM3, MAP3K14, CEBPE, PIGR, RPS2, HNRNPAB, TIMP2, IFI44L, LYG2, NME2, PPAN-P2RY11, CD84, PGK1, ITGAX, GNL2, TNFRSF10A, CKLF, TMEM258, CREM, NCCRP1, ABRACL, HBEGF, LPXN, HSPA1L, FYB1, CALM1, FKBP11, IL1B, RBM38, GRN, MAPRE1, GPX2, CD68, HVCN1, RCSD1, CYBC1, MSI2, MT1X, PURB, PTBP1, IKZF3, WDR13, TBC1D2, CRYL1, RPF1, HHEX, NIP7, EOMES, CAPZA2, RPS9, ARHGAP15, DNAJA1, EEF1D, MRNIP, CXCR1, RPS23, LSM12, ESYT2, JUNB, ARHGDIB, RPL15, RPF2, TUBA3D, PFDN4, ALOX5AP, CYBB, KCNA3, GLRX, LXN, TMEM205, HMGB1, PAM16, GEMIN8, SNRPE, TOP2B, CRYAB, PLD4, EIF2S2, TOMM7, PSMA5, FOSL2, TWF1, SGMS1, ANXA5, NXT2, PTGR1, SASH3, GLIPR1, TSPAN8, APCS, ALAS2, MRPS12, MTPN, EIF6, COX5A, SULT2B1, CLEC4E, NFKBIA, GSTT4, TAMALIN, SLC25A37, MYH9, PML, ANXA11, TSC22D3, CD2, RNASEK, H3-3A, RPL22, HSD17B14, PSMC1, CCL24, GDI2, CD40, HPS4, NOC2L, AP1S2, NDUFB10, BAG3, RPL37, SPACA6, IL16, HMOX1, SELENOT, COX8A, NFKB2, FLI1, ARPC4, TRIM65, GPA33, PLK3, PRKCH, CNIH1, SERPINE1, TAX1BP1, ZFP36L1, DUSP1, OSCP1, IMP4, RCL1, RAC2, RBM4, LCK, ALPL, MAG, CRACDL, ARF5, RHOF, RRP1B, RPL30, PRKCD, ARG2, IRF4, PGLS, NUCLEOLIN, NFIX, TRMT112, HLA-DPB1, TMEM271, ARHGDIA, RNF151, UTP15, GADD45A, HSPA5, RPLP2, GABARAP, HACD4, PRMT5, CDKN1B, TFPI, BRD2, ACP5, PLAC8L1, ETS2, CAPNS1, H3-3B, PGBD4, PSAP, NDUFB1, HK1, RPL12, EIF5A, ADAM28, SLC25A5, EGR1, WBP2, CXCL2, GSTO1, VAMP8, TUBB4B, HBB, PYCARD, TAL1, AHCY, PPID, RPL37A, FLNB, REX1BD, MRPS5, MCM2, RPS27, SDCBP, GSN, OBSL1, TUBB4A, FGL2, BNIP3, ATF3, GLUD1, G6PD, ITGA4, FUCA2, HMBS, NOP56, LDHB, FKBP1B, MRPL16, GP5, TMSB4X, SERF2, ANTXR2, PMP22, MCM6, DTNBP1, EEF1A2, KLF2, MMP13, BCL2L1, PSMA1, CDC25C, RAN, TMEM256, EXOSC4, ENTPD2, RIDA, NT5C3A, F3, PARP1, RRM2, TNIP1, NAA15, RPE, NAAA, ATP1B1, YBX1, EXOC3L2, FERMT3, DUSP2, MRPL42, PYGL, TGFBI, CTSA, GAPDHS, SLC38A2, FECH, PCNA, RSL24D1, RTN4, LGALS1, TALDO1, ARPC2, ZNF706, RHOG, WDR1, RPL23A, ALAD, SSR3, MPEG1, ATP6V0C, MANBAL, SH2D1A, ARPC1A, PPOX, TMEM14C, GPR4, CTNNB1, MNMIP1, WIPF1, PPRC1, TGFB1I1, PHB1, CSF1R, RPS26, EPB41, SEC61G, RSL1D1, SLC16A3, S100A4, LRRC47, TOX2, PNO1, HLX, GPX1, NDUFS5, ERG, NOP58, CD83, WNK1, H2AX, CPE, MSRA, CTSK, PLA2G12A, HLA-DPA1, CD3E, UROS, TOMM5, RPS5, EMP2, ITGAL, RGS18, XBP1, H2AZ2, RPL26, CCT8, SNRPF, NDFIP1, CAPG, SKAP2, LPCAT2, FCRLA, FAU, ANXA4, PTGES3, ICAM1, CD22, H2AZ1, MPHOSPH10, ARPC5, MPL, DKC1, FCGR1A, G3BP1, RPL31, TAGAP, DDX5, ATP5MC3, BSG, MYO1F, MCCC1, RPS7, RGS21, CD3D, FBP2, C11orf98, FOS, ATP6V0A2, NOL11, RSU1, AK2, DDT, STK17A, HPGD, DUT, RPS11, PDLIM1, TYMP, RPL24, ACTR2, DYNLRB1, PRMT1, GLDC, MCM4, NHP2, CCNL1, PABPC1, MAT2A, RPL4, DARS1, CST7, LRRFIP1, SH3BGRL, ALDOA, HMGB2, RBX1, NUPR2, SSR2, ARPC1B, RHOC, TLN1, RPS24, LYPLA2, MYL12B, EIF3A, CCT4, PSMB3, COXFA4L3, SACS, TLCD3A, RPS12, DRG1, EIF2AK1, RHAG, RAB11FIP1, PFKFB4, SDAD1, FIBCD1, SSB, CD44, CFD, CHMP5, RPS17, ACSS1, CCR7, TMEM131, NCKAP1L, CRLF3, TMEM179, GZMK, CA6, AQP1, IL2RG, NCF2, BTK, CLTA, RPL23, PPP1R3C, RPL36, EIF1, B4GALT1, CCNDBP1, WAS, SRI, FCF1, ESYT1, PKM, RPS29, COXFA4, EIF2S1, WDR3, RACK1, LRRFIP2, CCND2, RPS13, CSRNP1, NCOA4, POLH, APLP2, SIK1, STX11, EDF1, CCDC86, RPS6, TUBB3, CTSD, NFKBIE, BTG1, DBNL, CNPY3, RPS14, TSPO, MORC3, IER3, NR4A3, CKB, VTCN1, NCF1, CCND1, UBXN8, TBCD, GNS, SRGN, CSAD, RAB7A, RPS15, CLNS1A, PTGS1, DOCK2, UBA52, CDHR1, EIF4A2, CRTAM, COX5B, ANP32A, GMFG, CRACR2A, JUN, MDH2, CPA1, ABI1, CAMK2G, CD300LB, ABCF1, GLRX5, CPNE1, CLEC10A, CORO1A, MFSD2A, CCL17, DOK2, FAM107B, CCN1, FMNL2, RPL38, CTSL, MCL1, ELOC, CNN2, PLEK, PARVB, FTSJ3, TMPO, ACTB, CAPZA1, NPM1, QPCT, GNG5, GCA, PA2G4, NCF4, ALOX5, FRRS1, FABP3, UCP2, RPN1, ANP32E, AIF1, SIGLEC1, GP1BA, SOD1, CAPN1, KRT18, SOCS3, CCN2, NADK, IFI30, LAPTM4A, ACTN1, ATP6AP2, ZEB2, FCRL5, CYBA, NOB1, LBP, NOP53, GARS1, PLAAT4, SYNE1, NME1, TNIP2, SYK, APEX1, CXCR4, TNFAIP3, C5AR1, HMCN2, RPL32, ARHGAP45, GSTM1, TAGLN, COX6B1, P2RY8, MIMS2, CD34, HSPA8, MS4A12, TPM4, SELENOP, STK38, RHCG, COX6C, PRKAR2A, CCL7, ZNF593, HSPH1, ANP32B, RAB44, CST3, BLVRB, RPL17, GFI1B, JDP2, ZFP2, IFITM3, XTBD1, SULT1A1, CXCR3, MCM3, SRPK3, ODC1, GPR141, UBB, TRAF3IP3, CNTF, CRIP1, COTL1, ECHS1, TAGLN2, PHF20, ARRDC3, ENO1, PDE4B, SMDT1, MYL9, COX6A1, LMO2, SH2D7, METAP2, AKR1B10, BPI, RRP15, CALD1, TPM1, CEBPA, PRF1, RPLP0, CHIA, CCDC88A, DCC, EVI2A, EXOSC5, PPP1R15B, PLA2G7, DDX39B, COX17, ERVW-1, SH3BGRL3, NPC2, RPS10, ZNHIT3, TMEM26, CYRIB, OLFM4, INKA1, ADORA2A, CNDP2, TPI1, HABP4, MAK16, CASP8, COQ10B, MYCT1, TIMM9, MMP25, URM1, RPS18, GSR, CD63, ISCU, INPP5B, EEF1A1, XDH, YWHAE, ASTL, PES1, RPL6, SLAMF8, CTSZ, CRIP2, JPT1, ATP6V1G1, RPL13A, FITM1, ANXA1, IRF2BP2, DAPL1, LAMA2, SPI1, MYL6, RPL5, PRSS16, PFDN6, PDIA3, BLOC1S6, SCIN, SLC44A2, EBNA1BP2, TACC3, MMP9, RPS19, RUNX3, NMT1, RAB11B, POLR1H, BRIX1, NDUFB5, CCL25, BTF3

Column: 12915_2025_2452_MOESM4_ESM.xlsx-S4c-Pseudobulk_AP2_vs_B57-Unnamed_11
Genes (313): FABP3, MAP4, EIF1B, REL, FGL2, GABARAP, TPM3, LAMTOR5, IL12B, DNASE2, CD83, NDRG2, RPL18A, PDE4B, TRIM25, CCL7, COX8A, TMEM179, SEMA7A, PSMB6, GSN, ICAM3, CCL3L1, MR1, CRYGB, CRACR2A, CCT3, HCLS1, NUGGC, CAPG, JPT1, ENO1, CTSS, CCN2, TIMD4, HSPH1, DKC1, DTNBP1, ATRX, MANBAL, RPSA, ESYT1, CA2, TFAM, CCR9, TUBA4A, SELENOW, CALM1, MYH9, RPL21, URGCP, MPL, TNC, CBR1, HSPA8, S100A4, HEBP2, PSMB9, IL1B, RPS10, RPS5, IL6R, TKT, SRPK3, FH, TRAF3IP3, RPL14, RPIA, NFKBIE, MTPN, RPL7A, CD40, UBA52, BID, PYGL, BIN2, VAMP8, SDCBP, KRT18, EVI2A, TMEM131L, GPR18, TAGLN, LRRC42, RPS6, TYMP, FOSL2, RPL30, POLH, ARPC1B, HBB, KDR, PPP1R15B, GTF2A2, FECH, IARS1, MATN3, FAU, NDUFAB1, ACTN1, CDHR1, GLIPR1, RTP3, PPP1R10, RPL22L1, MSRA, HBZ, PALD1, LAPTM4A, UBE2T, PPIA, PRF1, CRYAB, NUPR1, MSI2, LGALS1, ART5, WDR75, TSPAN8, NECTIN3, ALAS1, ERVW-1, SLC2A6, CKB, RPL15, RTF2, RPS28, SHTN1, HPD, ASAH1, TFPI2, AQP1, FHL1, GPR183, RPS21, CRIP2, HLA-DQB1, LSM8, GLIPR2, SQOR, TSC22D3, TUBA1A, XBP1, RPL19, ARL6IP1, CYB5R3, ACTR2, RPL18, LYG2, ADAM23, RPS2, IRF4, CSF1R, EMP2, PSMB8, VTCN1, PRDX5, GGACT, SNCG, RPS11, GIMAP4, CALR, PRDX1, FRMPD1, GSTM1, PMP22, SRPRB, PCBP2, DNASE1L3, NCOA7, RAC2, FLNB, RIPK2, PYCARD, TP53INP1, RIDA, YWHAE, GPI, SMIM11, PSAP, GPX2, GGA1, DUT, PABPC1, CXCR1, TRAM1, ANAPC16, RPL23A, JUN, ATP1B1, FTH1, PSMB7, GATA2, TAGAP, CD9, SQSTM1, ANXA6, CD74, FFAR2, PEDS1, CD68, DUSP5, MYCT1, DNAJA1, FUOM, CD99L2, SCIN, SSU72, TMSB4X, UBB, TTC31, TXNIP, S100A1, CLEC17A, HPGD, SERPINB1, CCL25, IL17RB, DNAJB1, RPS3, RAB11FIP1, ENDOD1, CSF3R, RAP1B, GPR4, SCN2B, EPB41, MCCC1, RXRA, PLIN2, GM2A, HSP90B1, CPSF6, HSPE1, RPL38, HYKK, CDH1, RPL27A, LGALS9C, HMGB2, FOS, PDLIM5, NOP58, RPL22, ZC3H12A, CNIH4, GAPDHS, RPS15, OAT, QPCT, HSP90AA1, SPTAN1, SAMD9L, CA6, NCOA4, CTH, CRTAM, ZFAND2B, SWAP70, UBXN8, PTGR1, PLEK, RNF151, RPL37, BCCIP, NRXN1, HLA-DPB1, PDCL3, IL1R2, ENDOU, MCU, TMBIM6, WLS, LYZ, B2M, UBC, RPS4X, NKIRAS2, TUBB3, TPT1, CXCL2, EGR1, TMEM26, HLA-DPA1, LGALS3BP, RPL3, RPL35, EPDR1, EEF1D, CD79A, MLKL, CLEC4E, CAVIN2, KCNA3, IFITM3, SULT1A1, DUSP2, C1QA, PARVB, PEBP1, IMMP1L, ALOXE3, MDH1, SLC38A2, ISCU, CSRNP1, HSPA1L, FCGR2B, C1orf174, C1QL2, TALDO1, MAG, NME2

Column: 12915_2025_2452_MOESM4_ESM.xlsx-S4d_Single_cell_vs_RNA-seq-Unnamed_6
Genes (559): FAAH2, MSN, IFI27, SH3BP5L, ANKAR, RETREG1, SAMD9L, TYMP, NADK, CHST3, IL17RA, ADGRG3, PGAM1, PSPH, TRAP1, VARS1, BTN2A2, CH25H, CRY1, RTP2, NEB, SLC12A9, DDX39B, URGCP, TBCK, PHKA2, VWA1, NTPCR, AXL, ANKRD50, PRF1, ZNF3, GPD2, CA2, ADISSP, PIGR, CLINT1, SMC3, GIMAP4, GPT, CD163, OSGEP, BTNL3, IKBIP, ALAD, PALD1, TJP1, ASRGL1, LMTK1, DAP3, GPR4, GLRA1, NQO1, ADGRG1, FN1, CHL1, GGH, GYS1, RPS19BP1, GRAP, AHR, TMC7, PPFIBP2, PSMC3, MCAT, TRIM25, IGF2BP1, TMEM26, SERPINB1, SLC4A1, ANTXR2, LLPH, ZNF135, TACC2, SEZ6L2, GTF2F2, CCL24, WEE2, GFI1, SELENOH, CNDP2, PRDM1, DEF6, COX7A2L, ZNF595, MGST1, SLAMF8, SAXO2, EHD2, LHPP, CLN6, CD209, CD5L, POLRMT, NFIL3, SLC29A1, DEPDC1, METTL27, BTN2A1, ADGRG6, CCDC93, KIF19, RPL9, ALOXE3, UCK1, SIGLEC14, DNTT, SLC26A5, EOMES, UBA52, TFAM, DCTN5, CDH1, FNBP1L, CCDC180, STK36, GPR34, RHBDL3, ARL13B, RTP3, ANP32B, ABCC10, B2M, CELF1, EIF2AK2, DHRS13, TRIM39, CCNY, GPNMB, PTPRO, MDH1, SMURF1, ABHD2, ZNF71, CDA, TERB1, JAZF1, NECTIN2, STK17B, PHGDH, TRIM35, SFRP1, IFI44, CLEC4E, MED30, TM7SF2, MRPS11, MSRB3, NWD1, AKAP12, CCK, NPPC, MYO5B, SAMD9, IL1B, CLEC17A, GLDN, LAMTOR5, CHP1, PSMD13, L3MBTL1, CYP19A1, CAT, TMEM79, MARCHF6, BRAT1, SPG21, SERPINE2, LSS, RHBDD1, MEOX2, VMA12, LYZ, LSR, TGM1, NLRC3, PFKFB1, DDB2, RFESD, NXPE3, STAMBPL1, UBXN8, MIER1, ATXN2L, URAD, IGSF9B, HGSNAT, ULK3, ZFP41, PPM1H, CTSS, FBXL13, CCR4, ARL6IP6, LITAF, HERC4, SLC3A2, UBE3A, RIDA, TLR3, HBE1, SFT2D2, RNF113A, CHIA, CYP27C1, PLEKHA1, ANXA2, ZNF609, GRHPR, CD22, NLRP4, ATF6B, RPUSD1, TECPR2, CD3E, ERN1, CSNK1G1, ERV3-1, GPS2, PMP2, TRIM11, CDKN2D, GTF2E2, GPAT2, ITGB1, IL37, CANT1, AFTPH, F3, INO80C, LCK, ZNF484, PRR5, IL1R1, ATP7B, BCCIP, ZNF658, KLHL24, ZNF850, DCTN6, GUCY1B1, COBLL1, MX1, ANOS1, PACS2, CCNB3, IFIT5, ALDH2, EPB41L2, BCL6, EPB41, EIF4EBP3, DNAJB12, SCUBE1, CAPG, PRKCB, ANKRD40, NCAPG, MR1, EIF3F, RSAD2, ECPAS, EHMT1, CARMIL3, STRADB, ETFDH, TSPAN7, CMPK2, DDIT4L, AP3S2, HELZ2, ISYNA1, H1-2, GDE1, STAT1, C17orf67, RHAG, KHDC4, C4orf33, MYLIP, RNASEH2A, TNFRSF1B, FADS2, DTD2, RPL30, ANO8, MUC17, C1QTNF12, YARS2, SRC, SEC14L1, ASB14, RBM4, CALCRL, ZNF638, VMP1, SLC29A4, PSMB7, CYP2U1, IFITM3, SIN3A, MIA, PARN, TUBA1B, TDRD3, RAPH1, KALRN, ERICH2, CCDC40, EIF4G3, ASTE1, IRF3, CXCL11, ZFP2, EIF4B, TRAK1, NID1, HCLS1, CD9, PPIC, CD163L1, FCGR2B, ALKBH7, TRAPPC2L, DNAJC28, EIF1AY, ELMOD1, TASL, PRSS35, TP53BP1, ARPC1B, PAX5, GRIK3, LMO7, DMBT1, SUZ12, TEX2, ACP7, MCU, ASPG, SYNGR2, KANSL1L, PCDH7, AQP1, NUGGC, EDIL3, AK7, RND1, CAPN3, TEKT4, TRPM5, USP18, CASP1, EEF1D, RPL37, ZNF239, MCOLN1, ST14, BTN1A1, UBE2D4, DUT, ADAM10, ROBO1, SGPL1, PARP14, TTC19, PALM, TAX1BP1, TTF1, IL7R, FCRL5, ERVV-1, HID1, HMGB2, SPART, INSR, TPSB2, KYNU, UMOD, LAMA4, ALDH3B1, EMC4, CCDC66, NOP58, DAZL, ZNF300, TSPAN11, KANK4, TRMT1, TMEM106A, TXLNG, TFRC, ABCA2, CHCHD4, TMEM229B, SLC2A12, ZNF436, MATCAP1, GTPBP1, IMMP1L, TRIM66, XKR7, HERC5, SCAMP3, PXYLP1, MYO7A, SLC12A7, TRIM16, MYRIP, ADAM23, STX11, DNAH12, SHOC1, IFI44L, RNF213, NLRP1, CMSS1, PON2, DHCR24, CAVIN2, PALB2, ZNF180, IFT172, RIPOR2, CCR1, C1orf216, KCTD12, TTC31, TIMP3, EXD1, NLRP3, SSUH2, EEF1G, INA, LMBR1L, NOD2, PI4KB, ATP2C1, SACS, SAMD1, SLC27A2, TCN2, GPR183, CYP24A1, OCIAD1, TTN, CSNK2A1, IL1R2, SNED1, ANKRD34B, CTH, SCN2B, LONRF2, LSG1, OAT, SERINC3, GTPBP10, MSMO1, SAMHD1, FABP2, CYP3A7-CYP3A51P, MRPS7, NPHP4, ALDH9A1, FCRL2, EIF3M, GPA33, PLA2G4A, MYBL1, ADD3, GBGT1, FCGR2A, TGDS, LYG2, EIF1B, TNPO2, CHRNE, STK11IP, SGMS2, B3GALT2, CIITA, UBB, RAP2A, CD200, CHD1L, TRIM29, USO1, PRXL2B, CACNA1D, DRP2, DDO, RERGL, HSBP1, IL17RB, MTHFD2, MRPL51, THAP3, NLRP12, NRXN1, PIGK, USP34, TLR2, GIMAP7, GNAI1, P2RY12, EPSTI1, TET2, SAXO6, ZNF24, ETFRF1, MFSD2A, TFPI2, PLAAT4, WHAMM, EIF4E3, ZNF677, HERC3, RGS5, IQCE, NCOA2, ZNF420, PGBD4, GLIPR1, LRIT3, CPNE2, METRNL, CDKN2B, RXRA, HLA-DPA1, IRAK3, CPNE8, RGCC, HTR3A, CRACR2A, FH, DNAH5, JUP, TEF, CA6, SIGLEC1, SDR42E1, CDC37, GPR155, ZNF79, MFSD1, TRIOBP, CXXC1, SORBS2, ICAM3, ASPNAT, SAR1B, ARHGAP8, YWHAG, NCAN, HDDC3, COG1, CTSC, NDUFAF5, STKLD1

Column: 12915_2025_2452_MOESM4_ESM.xlsx-S4e-Markers_for_Subclusters-Unnamed_12
Genes (1948): PLEK, ABT1, KRT18, AKIRIN1, HMGA2, RXRA, SAT1, XTBD1, ZNF830, PBK, MTPN, EEF1B2, CSNK1D, RPL6, RPL34, SCN2B, JPT1, EDF1, TMCO1, NPM1, MMEL1, NCOA5, ZNF567, SRRT, ANTXR2, ELOF1, LYRM4, HSPE1, DNAJC15, GLRX5, NOP2, SRP19, FOSL2, PACSIN3, SPTBN1, CNOT9, DDOST, TIMM9, CTSL, H3-3A, NUP37, LGALS3, PLAC8L1, BIRC5, ITPK1, PMF1, ROBO2, CD63, SSB, ZFAND2B, HSD17B10, TAL1, FAF2, SSU72, RPL37A, RANBP1, WDR12, RRP9, BRD2, ALOX5AP, PFN2, EZR, BAG3, RRBP1, POLR1C, HNRNPU, UBE2C, RPL22, CALR, ITGAL, FKBP4, UBE2B, HNRNPM, EEF2, PCBD2, NRP2, EIF1AX, RPL18A, PLEKHA1, CYBRD1, ADRM1, DAPP1, NDUFV2, TCP1, DNTT, COX7A2, LRFN1, U2AF2, MAX, TSTD1, CBS, MSI2, MMP25, PSPC1, HCK, ABI1, ETFA, MANF, CCND2, TAGLN, SOCS1, DOCK8, POLD3, HMBS, SAP30BP, STOM, CTSA, PLPBP, CCL4, PSMB6, PSMD8, HTATSF1, SLIRP, NANOS1, CD40, HPF1, KHSRP, KLF4, TBC1D2, POLR2G, HLA-DPA1, CHMP5, WDR83OS, NCCRP1, WIPF1, CDK1, SACS, CEBPA, PABPC1, SQSTM1, ZNF710, REEP5, RRP15, TRAP1, EIF5, SLC43A3, IFITM3, ARPC5, NOC2L, LLPH, BTG3, TYR, NFKB1, IRF4, ZNF622, MYCBPAP, HSD17B6, RPL29, CREM, SRSF11, TIPE2, ARHGAP15, NEK2, FLI1, ACTL6A, EXOSC4, UBE2E2, IMMT, PCCB, ZFP2, TINCR, ABHD18, CRELD2, TALDO1, DCAF13, CNPY3, ATF3, ENGASE, NDUFA8, MIF, CMKLR1, WAS, FAM111A, CETN3, JUNB, ACADM, AHCY, MYO1F, MSRA, DUSP5, MRPL23, CDKN2D, SERP1, AKIP1, PIM3, CCT7, RALB, NIP7, LMO2, SRGAP2, ARHGDIA, ARHGAP30, SGO2, RPS9, CKB, MLKL, RBM7, MORF4L1, LSM1, GTF2B, MRPL49, BANF1, FAU, HARS1, EIF4A1, DRG1, C11orf98, DDX18, PPP1CC, CENPF, VRK1, LAPTM4A, EIF1AY, TIMP2, ATRX, CAT, HSPH1, DDX27, EIF1, SPTAN1, FBXO5, NCOA7, SRP72, MYO5C, LRRFIP1, PDCD11, PGBD4, SDCBP, SLC4A1, PSMA1, CXCL2, HEXB, KNSTRN, TAX1BP1, GRAP2, ZNF706, DNPH1, FCF1, DES, SERPINE1, HYPK, RPL10A, RTN3, MAG, SNU13, RGS1, EIF3G, TP63, PPT1, G3BP2, MGST1, PLGRKT, ICAM1, TRA2B, IL20RA, ZFAND5, SUMO1, EIF4E, MYL12B, SRPK3, CTBP1, PTTG1, CCT8, UTP15, TIMM8B, NDUFS2, NR4A3, CSRP2, GFI1B, USP10, RRS1, NSMCE1, UBE2D2, AKR7L, TPI1, LONRF1, HSPD1, ENTPD2, MAP4, CTSD, PSME3, HELZ2, RPS16, RBMX, HNRNPK, IER2, RPL22L1, GSTO1, RPS6KA1, LIN52, MAK16, GLUD1, CLIC2, NIFK, ELOB, HIBADH, MARCKSL1, DDX23, EIF3C, PPAN-P2RY11, GLIPR1, GM2A, NHP2, TXNDC9, MRPL12, TUBB3, NAF1, WBP2, GABARAPL2, ATP6AP1, DYNLRB1, SQOR, CARD11, SET, SLAMF8, ENOSF1, ANXA1, MCPH1, PHF5A, MPHOSPH10, CNEP1R1, RPS15A, ARPC1B, RPL17, UCK2, CACYBP, NDUFS4, FZR1, PIK3R5, NSUN2, EIF4EBP2, PES1, OSTF1, IL12B, TSPAN3, SLC25A22, ELOVL4, CCL20, SPPL2A, MPC1, TFRC, SOD1, RTP3, COPE, RIOK2, PRDX3, COX8A, TSC22D3, SESN1, MACF1, SURF4, UHRF1, ATP5F1D, DHX15, CCND1, PLD3, IL2RB, NUF2, BCL6, ST13, FABP3, BLOC1S6, ATP5PD, ARRDC2, MYEF2, WNK1, CTSS, CBR1, PSMA8, GNL3L, CENPH, ALAS2, SEPTIN6, ID2, NOP58, NMD3, ANAPC11, KIF23, PSMD7, RGS18, MRTO4, WDR3, GZMK, EIF3M, PDCD5, MAPRE1, B2M, ODC1, MRPL28, EEF1A2, PMPCB, GATD3, RPL13A, CEACAM1, CSK, PDLIM1, MPL, NOP10, SH3KBP1, IMP4, HLA-DPB1, CDT1, PSMD11, DNMT1, HNRNPA0, GIMAP4, EXOSC3, DLGAP5, TMSB4X, POLR2C, HDAC2, TSPAN14, PSMA7, FRMPD1, SEPTIN7, RPS6, POT1, RHOC, PSMA2, RPL38, EIF4H, ATP5PB, CD81, GIMAP7, ADK, CCL24, KPNA2, PELO, CYC1, SARS1, CBX5, GATA2, COX7C, UBL5, PKM, BPI, ZWILCH, SNRPN, SLC25A3, RAP1B, VTCN1, ACAT1, VPS33B, MCM6, RPL30, KARS1, RHAG, FKBP11, DNAJB9, NDUFB7, GCNA, EIF3B, TMED2, CNTN1, CCR9, PRDX5, MMP9, IL21R, SUDS3, SMARCD1, YWHAZ, FKBP2, CORO1A, BID, ADA, CD44, BRD3, TMEM14C, SULT1A1, AHSA1, ENO1, TXNDC5, CARMIL3, STAT4, CCL3L1, HDGFL2, SMDT1, CHCHD6, MCM3, RNASEH2C, GDI2, GLRX, VBP1, NAA10, RFC4, CD22, SEMA7A, PGK1, H3-3B, INPP4B, PEPD, COPA, GRN, DDX5, ILF2, SLC6A6, RAB5C, POLR2E, SNRNP40, GPR132, MID1IP1, UCP2, RPL11, CALD1, MRPL45, ADD1, LAMP2, CCL7, TANK, GGCT, LPXN, COX5A, CANX, CALM1, NFKBIE, CALM3, RNASEH2B, FOS, RNF4, PDIK1L, DAD1, ATP5F1C, GTF2A2, RPL3, IMP3, HSD17B14, THOC5, CCDC25, MTCH2, CCNG1, LSM7, STEEP1, EPOR, SHMT1, HNRNPC, SMC4, OGFR, POLA1, ADH5, PSMC5, KIF11, MRPL3, PCNA, SERPINB1, KMT5A, ERVW-1, JUND, SNRPA, C1QA, TRAM1, CALCOCO2, PLEC, CDK2AP1, CIRBP, SNRPD1, KXD1, RAD52, SRSF6, PFDN6, SDC4, SEPTIN2, DONSON, AURKB, RACK1, NOCT, ATP5F1B, HSPA8, GNA13, CD83, MED6, ZBTB16, TTK, MYB, SARNP, SYAP1, CD79B, HNRNPH1, DAP3, ICAM3, PGRMC1, TMBIM6, PNO1, CCNB3, OAT, LANCL1, APCS, SOD2, PSMD9, MRPS5, RBIS, RFESD, CCK, PHB1, UFD1, HELLS, ZNF207, EMP2, CDH1, SUPT16H, ETF1, NDUFB8, DNAJC9, PPOX, PDCD4, TNIP1, EBNA1BP2, NDFIP1, RPS13, SLC25A5, NUDT1, PNN, NXT2, CSF3R, SLC25A37, TUBA4A, MATR3, LYPLA2, MYL6, PTPRS, APLP1, VAMP2, MPEG1, MRPL17, CD99L2, RPA3, TAGAP, HSD17B4, FECH, RELB, ERH, HADHB, IL9R, ARHGAP19, LITAF, TP53RK, FLNB, NR4A1, ANKRD12, CCL2, PUS7, PRKCB, CREG1, CWC15, SRSF3, SF3B1, COPS5, PPIB, NDUFB4, RPS26, POU2AF1, PCNP, RPL7A, URAD, MUC1, MCM7, NDUFB10, DDT, ARPC2, MR1, PDE4B, CFD, RAB1B, HGH1, RPS27L, DDIT4, FTSJ3, COPS4, EMC9, GPR4, TOMM5, RPS3A, PSME1, SH2D7, KIFC1, RBMS1, UNC93B1, TOP1, FBL, CNDP2, PARP4, RHOA, LSM4, UBE2G1, RPL32, HNRNPAB, NDUFB2, NDUFA1, RPS21, TUBGCP2, SKP1, GABARAP, ZC3H12A, TCIM, SLC3A2, MRPS24, PSMD3, CCDC86, SDF2L1, MYH9, SOCS3, SPATA6, SF3B6, EIF1B, RGS21, RPL18, RAD21, LAPTM4B, SND1, SMIM11, SELP, RPF2, SYNE1, PITPNB, PDHA1, GFI1, NMT1, OAZ1, POLE4, SDHA, SRP54, ARL5B, UBE2L3, PSMC3, PTGES3, LGALS9, GPX2, PLAUR, ATP5MF, CTSC, UTP6, AURKC, KIF20B, PIR, PMP22, GGA1, ATP6V0E1, VAV3, COX7B, SIVA1, TNFRSF11B, THUMPD3, SEC61A2, CZIB, RPL35A, AHNAK, EIF3D, RABEPK, YARS1, DENND2D, NASP, UQCRC1, YIF1A, SPC24, NFIX, PDIA6, GINS4, CAPG, YBX1, EPDR1, UQCRFS1, CAPRIN1, SLC29A1, RPL27A, PYCARD, DDX31, MEF2A, CLNS1A, NRXN1, NUDT21, ARMC1, MYG1, PLSCR1, UNG, NUP85, HPS4, JPT2, PLK2, RBBP4, NCBP2, CIAO2B, PSMC4, SLC46A2, POLR2J, EPB41, GADD45B, ABCE1, FEN1, HPRT1, SNRPF, CD2BP2, CTCF, GP2, SKAP2, MRPL16, BNIP3, SEPHS1, LGMN, RBX1, GTPBP4, NDUFS7, CD163L1, CD68, PSMD14, NCAPG, CST7, TPMT, PCLAF, MYC, TACC1, GPD1, TARS1, CLEC10A, URGCP, PSMB7, EIF2AK1, NACA, BLNK, LIG1, ALDH2, SUV39H1, SDAD1, EIF3K, MYO1D, NDUFS6, MACROD1, NOLC1, GPR84, DNASE2, MRPS18B, RAB32, SUB1, RPS5, HNRNPUL1, CDC6, LYN, VCAM1, MAP4K1, WDR4, SNRPC, TRNAU1AP, ALAS1, CD300LG, GSTM1, RAB7A, ELOC, UBE2E1, PSMG4, LXN, EIF3F, PRXL2C, NOC4L, RECQL, CPSF6, PARPBP, NME1, RHCG, TGM2, UBC, FCRLA, RTN4, TMEM256, XRN2, SPI1, TBC1D10C, ESCO2, NUP107, DUT, SNRNP27, IK, CTPS1, WASF2, CDK4, SFXN2, CD8B, MYCBP, PPIL3, TPR, NCAPD2, LSM6, BLMH, TPX2, IFI44L, RPL28, MIMS2, RPS19, CCT2, XRCC1, NAAA, COX5B, ALDOA, COPS6, DHX58, VAPA, MRPL13, WDHD1, MKI67, ETS2, CD53, NCOA4, FKBP1B, CNIH1, DDX21, NDUFA2, RPS11, RPL15, TPD52L2, MRPL24, PSMD1, RPSA, MKNK2, HBB, POLR2L, CXCR4, ANGPTL4, FKBP3, WDR36, UBB, CAPZA1, RIOX2, ACP5, C5AR1, RPS25, SRSF4, LSM5, RPL35, PSAP, RPL21, MRPL22, RBM38, RPL36A, SCARB2, GPATCH4, PRMT5, TAF10, ADI1, CENPS, RPS3, CXCL6, ABRACL, SMC2, INPP5D, ACIN1, SRSF2, CSAD, PBRM1, ABCF1, RPL31, CNKSR1, MAPK14, NDUFB3, PA2G4, TRPV1, IL1B, NME2, RPS8, UBXN1, SASH3, BCAP29, ATF4, SUCLG1, COX4I1, CD55, ARPC3, EIF3J, COPZ1, TACC3, TRIM25, DAZAP1, SH3GLB2, TIMD4, TAPBP, GART, HSPA1L, SAMD9L, LYG2, GRWD1, DOCK2, ZPR1, UCHL3, ANK1, NPC2, NAA15, XBP1, SIGLEC1, TRAF3IP3, CENPP, MRPS25, ACTB, CIP2A, SDHAF2, PLXNC1, S100A4, VPS13C, POLR1H, NFIA, RIPOR2, SLC16A3, CASP8, PLAAT4, RPL9, RGS8, ADD3, C1orf174, CBX3, TRMT6, MAD2L1, H1-0, RPL14, ATXN10, GNL3, ACTN4, RBM8A, POP5, SF3B4, ARPC4, GSN, DNAJC7, IKZF4, RTP2, SRRM1, FRRS1, ANP32A, COX6A1, RPS27, RBM45, CRIP1, TMEM26, LAMTOR3, ATAD2, NDUFB11, PQBP1, GAR1, PRF1, EXOSC10, ARL1, MYOF, ENDOU, VCP, PSMB5, PTER, MCCC1, CHAF1B, UTP14A, PTPN18, MTX2, TCEA1, RUVBL2, RAC1, RPS15, RPLP0, SMARCE1, CCL25, NDUFS5, SNRPG, CTH, XRCC6, JUN, ANAPC16, CLEC17A, SLC31A2, CA2, FOXP3, NUSAP1, PPID, CSRNP1, ATP5PF, DUSP2, TMED7, RPS23, RRM1, RPL10, PBX2, SH2D2A, PPM1G, P2RY8, DUSP6, PPT2, COX7A2L, TUBB4B, GIMAP2, SMC1A, PSMG2, MCM2, LRRC47, NDUFB1, PDPK1, LBR, PPA1, UQCRC2, TMED9, PML, H2AZ1, HDAC1, CALU, DPP7, PRSS16, BIRC2, BCAS2, COX17, PSMB3, AQP1, IL7R, GGH, POLR2I, RNF181, LCP1, S100A1, SNRPE, CDKN3, PDCL3, PRPSAP1, DCTN6, CENPE, ZFP36L1, EEF1D, ILF3, ITM2C, PCMT1, YWHAE, FCGR1A, TSPAN8, GSPT1, RBM4, PRIM1, THSD4, CCDC126, DDX39B, BTF3L4, EIF3A, ATP6V0C, CNBP, EIF2S2, MRPL34, RNF130, THOC7, NME3, ITGB7, RSAD2, ATP6AP2, COX6B1, SRRM2, VMA12, AP2M1, PPP1R15B, RPS17, ATP6V0A2, GPX4, DDRGK1, CAPNS1, ARL6IP1, MRPS14, CD82, CNP, HSPBP1, PIGQ, CYCS, DAPL1, RTCB, DTNBP1, SUMO4, CD9, EXOSC7, ANXA4, TNFRSF1A, PPIH, GCHFR, CMTM7, EXOSC5, RNPS1, NDUFA12, CAPZA2, BOP1, AP2S1, ANXA11, TSR1, RAC2, KIF2C, SMU1, HINT1, CHIA, PHB2, CCNL1, LECT2, TMOD4, GPR137, C1S, PSMC2, SPAG5, MRPL2, ABCA1, NOP56, MEAF6, SPCS1, RPL24, IGSF6, SPC25, RNPEP, ATP5MJ, CSTF2, PGM2, AAAS, CCT3, DYNLL2, STEAP3, UBE2T, ALDH7A1, NDUFB5, IMMP1L, PPAT, SELENOT, RPA1, CRTAM, CDCA3, TAMALIN, BRIX1, PFDN4, NUTF2, MCL1, AK2, MZT1, C7orf57, H1-2, AKAP8L, IDH2, ASPM, C9orf85, NOAZFP, CTSK, MAT2A, SHCBP1, TXNDC12, SNCG, THOP1, GPN1, CD200, TNFAIP3, EGR1, BUB1B, PFDN1, DNAJA1, ROMO1, TXN, SRSF10, NKIRAS2, SEC61B, LMNB1, POLR2D, LSM8, RPS18, LDHB, BCL2L1, EEF1G, PUF60, PSMC1, SMIM7, PSMB2, CD300LB, LGALS1, NSA2, PSMD4, TGOLN2, TLN1, CCNDBP1, PARP10, DIPK2B, PAIP2B, HCLS1, HMOX1, ATP1B1, DIABLO, ADAM10, OLFM4, IVNS1ABP, STRN, SPINK2, MIDN, MRPS2, RPL12, GLRX3, PPIA, SSR2, RPS20, RPS24, STIP1, HPS5, C1QBP, SGTA, PARP1, TRMT112, PSMB1, ACTR6, ADAM8, PRPF39, SLC35F6, HNRNPL, KIAA1143, KLF6, NUDC, HSPA5, MRPS12, RAB44, RPL23A, ARHGAP11A, GSTK1, RPLP1, PRIM2, SRSF7, URM1, MIGA2, ATP5F1A, HAUS1, SALL3, IPO5, IFI30, PLD4, APEX1, SAFB2, CCL8, CCL17, GLDC, FUNDC2, EED, SSR1, TUBA1A, MARCO, DOCK10, RPL26, CYBA, SF3A3, REX1BD, GNL2, ABCC6, SF3B2, EWSR1, NUCKS1, SRGN, DENND1B, FTH1, ABCF2, CYLD, SEC22B, PPWD1, NDUFB9, SEC13, HMGB2, PTBP1, CAP1, CCNA2, ARF4, RPL39, HMGXB4, CHCHD2, PSMC6, ALAD, IRAK3, PTPRC, ATP5MC2, PSMB4, NONO, NME4, NCAPH, PSMA6, MORC3, PRDX1, NRP1, DERL1, PSMD6, ITGB2, PRDX6, SGO1, EIF2S3, TWF1, EIF4A3, PSMA5, RSL1D1, PSMC3IP, AATF, CFL2, TMPO, GTF2F2, TSPO, TOP2B, UQCR11, NDUFA13, SNRPD2, GAPDHS, DLST, TLR3, GADD45G, SRI, CENPW, WDR1, PLIN2, CYFIP1, RPS4X, MYBBP1A, NARS1, PPIL1, NSFL1C, ARF5, FBXO21, PRPS1, UBA52, SSR3, SELENOF, HSBP1, TXNL1, TGFBI, CHD3, NUP54, THOC1, DDX54, EFTUD2, CAPZB, KLF2, SPDL1, CD28, UROD, SEM1, CSF1R, DIAPH2, PTGR1, FGL2, TK1, IQGAP1, SSRP1, CLTA, RMI2, ITM2B, ANP32B, ATP5IF1, HABP4, SELENOK, CRYL1, TYMP, BTG1, AURKAIP1, CYBB, YWHAB, RPLP2, CD8A, ITGAX, ACSS1, VPS29, LARP1, HSP90B1, ARHGAP45, ICOSLG, TXNIP, HBZ, HYOU1, CTSZ, CD79A, FCRL5, SRSF5, SYK, RAD51AP1, RSL24D1, SERF2, PTK2B, SERINC1, MED30, RPS2, DTYMK, PPP2R3A, H1-10, RFC2, NAA50, H2AZ2, NECTIN3, CREB1, KRTCAP2, PSMA4, RCL1, CKAP2, PSME2, GPI, SUMO2, CKAP5, DNAJA2, DNAJB1, GJB2, LETMD1, RBM4B, CPOX, CSNK2A2, PRDX4, NUP62, AK3, SUPT4H1, FOXP1, PDLIM5, BMS1, APIP, SYNCRIP, NFKBIA, VDAC1, CDHR1, RPS29, EIF4B, PSMF1, DDX39A, CPVL, CKS1B, FLT3, IRF2BP2, SUMO3, TUBA1C, TMEM205, WLS, MRNIP, COPB2, MRPL14, EXOSC8, MAGOHB, TYMS, EMC7, MRPL18, SAP18, SYF2, RIDA, KIF22, RPL23, ACTR3, SAE1, WDR74, BTLA, CST3, PUM3, GET1, MRPL37, FMC1, COXFA4, CD74, ISY1, ATP5MG, AIMP1, SPCS2, URI1, RPL8, HDLBP, DENR, NMRK2, RAN, GALE, CDKN1B, LAP3, LSM2, RACGAP1, GMFG, LRP1, DYNC1H1, HNRNPR, GNG5, PCBP2, ELAVL1, NFKB2, DAB2IP, CPNE1, TMA16, PECAM1, SEC63, ENDOD1, C19orf12, UQCRH, PSMA3, RPN1, EIF4A2, DKC1, DUSP1, PSIP1, ITGA4, SNX3, POMP, BUD31, LSM12, PSMD13, SPCS3, IL6R, XDH, CUTA, TFDP1, ATP5F1E, EEF1A1, SWAP70, PPRC1, CTSB, MRPL39, EIF3H, ESD, UBE2V1, FYB1, BIN2, CCNB1, CENPQ, TEX15, ATP6V1F, RPL27, NDUFA11, FAM186A, DNAJC3, GARS1, SEC11A, CNTF, PTPN6, HIKESHI, SEC61G, CIAPIN1, ISG20L2, ADAM28, RPS10, CEBPB, DLD, RPL37, BCKDHB, DPY30, TMED10, SHMT2, PPP1CA, RPL4, BCCIP, GPX1, RAB11FIP1, PPP1R15A, STK35, GHITM, CELF2, ARL2, TMEM179B, SH3BGRL3, RPF1, NRROS, SUPT7L, MYCT1, KRT8, BTK, GAPVD1, MT1X, MACROH2A2, PURB, TPM1, ID1, FANCI, GSTT4, SULT2B1, TTC31, ESYT1, SRSF9, RPL7L1, AKAP13, INKA1, SLBP, E2F4, BOLA2B, WDR82, DDIT3, RPS28, BZW1, TOMM20, CDC37, NT5C3A, NDUFV1, NUP93, PDIA3, PLK3, EIF2A, DCTN3, NUPR2, TP53INP1, HM13, CCNB2, PPIF, SDHB, U2AF1, VAT1, N4BP1, GATA3, EFHD2, IRX1, INCENP, HIRIP3, IER3, NSL1, MCM5, ADGRE5, ATP2B3, RTN1, SERBP1, TAF15, HADH, DNAJC8, EIF6, CCNL2, SLC38A2, ATP5PO, BPNT1, PRC1, BABAM1, ZNF268, RRM2, WDR43, CDC26, CSTB, SNRPB2, CDC20, ZC3H15, ATP5MC3, MXD3, CCT5, CTSH, EIF4E2, APBB1IP, EIF3L, RPS27A, APOE, LBP, NUP88, UBA2, ATP6V1E1, ARL14EP, SRSF12, MCM4, HPD, NOP53, TXNL4A, ATP1A3, VDAC2, RIPK2, COX6C, NCKAP1L, RARRES2, MSN, MRPL42, RPS7, MYL1, RPL19, HLA-DQB1, TUFM, CCT6A, ZNF593, OLA1, UBXN8, ZNHIT3, STMN1, PLK1, CRYAB, TPT1, CITED2, FLOT2, VAMP8, LSM3, DNAJB11, NGEF, IRF1, EIF3E, RCC2, DCK, HMGB1, SGK1, TOMM40, TFAM, CDC42SE2, TOMM7, ERP44, KLF15, UBE2N, CAMK2G, SH3BGRL, NOB1, MRPS30, ARF1, MEN1, CLTC, BLVRB, GEMIN8, DARS1, SARAF, OSTC, KIF20A, TUBA3D, ANP32E, FAM50A, HHEX, CXCR3, LMNB2, ARCN1, ACTR2, PHF20, ADSL, DMTN, HMGB3, GALC, NEDD8, SF3B5, PYDC1, MDH1, VARS1, ATP6V1G1, NT5C2, JDP2, NXPE3, TRA2A, ELOVL1, HSP90AA1, ZFAND6, SLU7, H3C15, NSMCE3, RPL13, RABGAP1L, IDH3B, EIF3I, QPCT, XCR1, CCDC6, CDC42, UBE2I, MCTS1, H2AX, CRYGB, FERMT3, ZCCHC4, ECHS1, HMMR, ASF1A, TPSB2, XPA, MIS12, G3BP1, GP1BB, SF3B3, MMADHC, NOL7, CENPI, RPL5, LYZ, TAF12, IKZF1, CENPX, RPN2, ISCU, TAF7, VCAN, RNF213, STT3A, WDR75, RPA2, ATIC, HSPA14, FABP7, PRXL2A, PNP, NUGGC, MATN3, TMEM50A, MAP3K14, NCF1, POLR1F, TNFRSF17, STKLD1, GCLM, MGST3, TNFRSF10A, PDCD6, PMP2, PRMT1, ARL6IP4, GSTP1, TNFRSF9, SSR4, SNRPA1, PAICS, TUBB4A, RPL7, SF3A2, SELENOS, ZEB2, RPL36, RPS14, HP1BP3, PPIG, PRPF8, WDR13, RPS12, TCP11L1, PRPF40A, ADSS2, EIF2S1, EIF5A, PDIA4, TRADD, ELMO1, TMEM179, BTF3, TP53, NAP1L1, ARHGDIB, CNPY2, IQGAP3, PIN1, BCL2L14, SAR1B, RFC5, CDCA8, TTF1, ZNF638, FAM107B, C11orf58, SLC30A1, CNIH4, RRP1B, ADCY8, TBC1D10A, MDH2, RNASEK, FSCN1, ALYREF, CHMP4B, HAT1, IRF5, LMAN1, KCTD12, HNRNPA1, ZCRB1, DNASE1L3, NPM3, CKS2, REL, DCTD, NFYB, TMEM131, KCNA3, CERS2, MRPL10, CEBPD, RAG2, CLEC4E, DHFR, CCT4, TMEM258, NFE2L2, DERL2, CYBC1, CCL3, NUCLEOLIN, KHDRBS1, MOB1A, IL2RG
